Source: Rummagene, which extracts columns of genes from supplementary tables. Genes are given as human symbols even where the study used another organism, and not in the table's order.

Genes (6): F3, ATP5PF, CD1D, CD1A, F5, F2
Column: fcimb-15-1621012.nxml-Table_2-Primers_name

Paper: PMC12434134
